Gene lists read by software from the paper's tables and supplementary files (Rummagene). Names were converted to human gene symbols, whatever the organism studied; row order is not kept.

Genes (11): GSTP1, BCL2, TAP1, ABCB1, ERCC2, XRCC1, ERCC1, TP53, MDM2, MTHFR, BAX
Column: fonc-09-01573.nxml--Genes; fonc-09-01573.nxml--Gene
Caption: the association between polymorphisms and risk of platinum-based grade 3–4 toxicities are shown in **Table 3**  Summary of meta-analysis of the association of genetic polymorphisms with platinum induced toxicitiesERCC1XRCC1P53ABCB1ABCB2GSTP1XPDMTHFRMDM2BAXBCL2

Paper: PMC7090160
